Paper: PMC11801689
Gene lists read by software from the paper's tables and supplementary files (Rummagene). Names were converted to human gene symbols, whatever the organism studied; row order is not kept.

Column: Cytojournal-21-77-s001.pdf-1-Table_S2_Pot
Genes (12): CBL PIP KSR2 WNT8B ZNF133 SCN3B RHO GRIK5 SPATA33 GRIN2B ING4 ASXL2
